Paper: PMC6834667
Source: Rummagene, which extracts columns of genes from supplementary tables. Genes are given as human symbols even where the study used another organism, and not in the table's order.

Column: 41467_2019_12925_MOESM4_ESM.xlsx-Fig_1-Panel_c; 41467_2019_12925_MOESM4_ESM.xlsx-sup_2-A549
Caption: The source data underlying Figs. **1**  Source Data
Genes (9): CAT, GCLC, GCLM, GPX1, GPX4, HMOX1, NQO1, SOD1, SOD2
